Gene lists read by software from the paper's tables and supplementary files (Rummagene). Names were converted to human gene symbols, whatever the organism studied; row order is not kept.

Genes (44): ADA AICDA ARPC1B ATM CARD11 CD247 CD3E CD59 CIITA CLPB CR2 DCLRE1C DOCK2 IFNGR1 IFNGR2 IL10RB IL2RG IL6R IL7R JAGN1 JAK3 LAT LRBA NFKB1 NHEJ1 NLRP12 PGM3 PIK3CD PLCG2 PNP PRKCD PSTPIP1 RAG2 RFX5 RFXANK RIPK1 SH3BP2 SLC7A7 STAT2 STING1 STK4 THEMIS UNC13D WAS
Column: 10875_2022_Article_1272.nxml--Clinical_diagnosis
Caption: 6 patients with autoinflammatory disorders other than FMF. A pathogenic variant was detected in PLCG**2**  A summary of genetic results based on clinical diagnosis and preliminary laboratory testsRAG1LIG4Del 22q11.2DCLRE1CDOCK8STAT3CD40LGRFXANKNGS (n = 1), WES (n = 1)WASIL12RB1STAT1ITGB2CYBBSanger (n = 21), WES (n = 1)Sanger (n = 13)Sanger (n = 2)ELANETCN2BTKIKBKGIL10RALRBANFKB2AIREFOXP3NLRP3SLC7A7SH2D1AFAS

Genes (25): AIRE BTK CD40LG CYBB DCLRE1C DOCK8 ELANE FAS FOXP3 IKBKG IL10RA IL12RB1 ITGB2 LIG4 LRBA NFKB2 NLRP3 RAG1 RFXANK SH2D1A SLC7A7 STAT1 STAT3 TCN2 WAS
Column: 10875_2022_Article_1272.nxml--Genes

Paper: PMC9402523
